Gene lists read by software from the paper's tables and supplementary files (Rummagene). Names were converted to human gene symbols, whatever the organism studied; row order is not kept.

Genes (167): BMP7, ENTPD1, VSIR, OCLN, ICAM1, CSF3, COL1A1, COL4A6, PDGFD, IL1A, COL6A3, RARRES2, VEGFC, EFNA1, GDF11, CCL5, EGF, EPO, TNF, BMP4, CCL28, CXCL11, IFNG, EDN1, ICAM2, EFNB1, IL16, TGFA, VEGFA, TGFB2, HLA-DRA, NTF4, HBEGF, GRN, CADM1, APLN, CD48, SEMA3C, LAMC1, EFNB3, TNC, CD22, CD70, ANGPT2, MIF, COL2A1, WNT6, IL34, JAG2, C3, IL4, SEMA7A, FGF9, COL1A2, TNFSF13, CXCL9, FGF1, CD86, LIF, CD40LG, IGF1, ADM, HSPG2, COL4A5, MDK, TGFB3, HGF, GDF5, BMP6, ITGB2, IL6, NTF3, IHH, NPY, L1CAM, PDGFA, LAMC3, JAM3, PDGFB, THY1, GZMA, SEMA4A, DSC2, C5, PECAM1, SELL, FGF8, AGT, CD80, HLA-DOB, PDGFC, JAM2, PTPRM, EFNB2, NRG1, FGF5, CDH5, CNTN2, TNFSF13B, PTN, IL33, INHBA, ESAM, WNT5A, COL4A2, GDNF, SEMA3G, NRTN, BMP2, PTPRC, FGF10, COL9A1, OSM, DLL4, CD6, TGFB1, CCL8, CXCL12, FGF2, TNFSF9, TNFSF14, GAS6, CDH1, CXCL10, BDNF, F2, PSAP, EFNA4, MSTN, NPPB, CCL14, MPZL1, LAMA4, EFNA2, LTA, IL10, KITLG, CCL2, SHH, PROS1, LAMA3, CCL4, VTN, NAMPT, CSF1, CDH2, DHH, ALCAM, INHBB, NGF, SEMA3F, LCK, ANGPTL4, SPP1, FN1, NCAM1, THBS1, THBS2, NPPC, AGRN, ANGPT1, COL6A1, F11R, JAG1, EFNA5, SEMA4D, LAMB1
Column: Table3.XLSX-Table-S3-crosstalk-Unnamed_2
Caption: Click here for additional data file

Genes (125): EPHB2, CALCRL, NPY1R, CD22, PDGFRB, LTBR, CXCR3, EGFR, ICAM2, TEK, KDR, NGFR, EPHA3, CD4, FZD3, CSF3R, MCAM, NOTCH2, CCR2, FZD8, CCR10, FGFR4, CD47, NTRK3, MPZL1, CDH1, EPHB6, NUCLEOLIN, SORT1, CCR5, PECAM1, NPR2, PTPRM, ICAM1, ESAM, CD6, JAM3, TNFRSF17, AXL, EPHA4, DAG1, PDGFRA, FZD7, PARD3, PLXNB1, DSG2, ERBB4, ACKR3, SDC3, KLRG1, AGTR1, PLXND1, FLT4, NCAM1, CD244, CDH2, VCAM1, EPHA5, C5AR1, CD44, ADORA2B, TNFRSF1A, SDC2, NTRK1, CD36, CADM1, NOTCH3, IGF1R, CD34, IGSF11, TNFRSF13C, APLNR, CDH5, CMKLR1, TNFRSF1B, CXCR4, F2RL2, MERTK, KIT, NPR1, INSR, OCLN, F2R, EPHA7, FGFR3, CNTN2, ALCAM, FZD5, CD226, CDH11, PTPRC, JAM2, ERBB3, FGFR1, PTPRZ1, CD28, CD27, EPHA1, EPHB4, FLT1, NOTCH4, EPHB3, SDC1, CTLA4, EDNRA, CCR1, MET, ITGAL, IL4R, NOTCH1, CD40, GPR37, EPOR, F11R, EDNRB, NTRK2, TNFRSF9, CSF1R, PLXNC1, FZD2, L1CAM, EPHA2, IL1R2, CD274, FGFR2
Column: Table3.XLSX-Table-S3-crosstalk-Unnamed_3
Caption: Click here for additional data file

Genes (67): AGRN, GDNF, NAMPT, OSM, LIFR, PTPRM, TNFSF14, PECAM1, VSIR, MPZ, CSF3, EPO, FN1, EGF, CDH5, CD86, LCK, NCAM1, PSAP, ENTPD1, IGF1, SPP1, CD40, NPR2, SELL, CALCR, NGF, HGF, IL16, THBS1, THY1, LTA, ESAM, RNASE2, CD80, NPR1, CD22, NPY, TNFRSF9, IL6, ITGB2, PTN, VTN, CD48, IL1A, CRYGC, CHDH, L1CAM, OCLN, TNFSF13B, AGT, IL4, TNF, CD70, CDH1, PROS1, ALCAM, F11R, KIT, MIF, PTPRC, MSTN, CD6, VEGFA, SEMA3F, GRN, IL10
Column: Table3.XLSX-Table-S3-crosstalk-Unnamed_8
Caption: Click here for additional data file

Paper: PMC9114439
